Paper: PMC7068927
Gene lists read by software from the paper's tables and supplementary files (Rummagene). Names were converted to human gene symbols, whatever the organism studied; row order is not kept.

Column: 12885_2020_6709_MOESM1_ESM.docx-0-AARS2
Caption: and the exons of 950 genes related to cancer were selected for sequencing (Table S**1**)  Additional file 1: Table S1. 950 Genes screened in the exon sequencing. Table S2. Sequences of shRNA used in this study. Table S3. Sequences of real-time PCR primers used in this study. Table S4. Clinical characteristics and genetic types of patient cohorts. Table S5. Other mutations occurring in our ALL cohort. Figure S1. Somatic mutations in acute lymphoblastic leukemia (ALL). A, Boxplots showed the median depth of coverage depth in tumor samples and the control samples (matched germline samples). B, Boxplots showed the median number of somatic mutations detected in B-ALL and T-ALL. C, Pattern of single base substitution in B-ALL and T-ALL patients. D, Density plots of the allele fraction (AF) of single nucleotide variants (SNVs) in the B-ALL and T-ALL patients. The main clones with a maximum AF close to 0.4 and subclonal mutations with a maximum AF below 0.25. Figure S2. Recurrent mutations in epigenetic regulations. Schematic diagrams of protein structures involving gene mutations in PHF6, EZH2, SUZ12
Genes (39): ABCB1, ABCC1, ABL1, ABL2, ACACA, ACAT2, ACSL3, ACSL6, ACVR1B, ACVR2A, ADAM10, ADAMTS20, ADCY1, ADD3, ADORA2A, AFF1, AFF3, AFF4, AGTRAP, AHNAK2, AHRR, AJUBA, AK9, AKAP6, AKAP9, AKT1, AKT2, AKT3, ALDH2, ALK, AMPH, ANAPC1, ANKRD12, ANKRD28, ANTXR1, APAF1, APC, APH1A, AR

Column: 12885_2020_6709_MOESM1_ESM.docx-0-ARHGAP26
Genes (39): ADGRB3, ARHGAP32, ARHGAP35, ARHGAP6, ARHGEF12, ARHGEF6, ARID1A, ARID1B, ARID2, ARID5A, ARID5B, ARNT, ASGR2, ASPM, ASPSCR1, ASXL1, ASXL2, ATAD5, ATF1, ATG13, ATIC, ATM, ATP1A1, ATP2B3, ATP5PO, ATR, ATRX, AURKA, AURKB, AURKC, AXIN1, AXIN2, AXL, BAP1, BARD1, BAX, BAZ2A, BCL10, BCL11A

Column: 12885_2020_6709_MOESM1_ESM.docx-0-BCL11B
Genes (39): BCL2, BCL2L1, BCL2L2, BCL3, BCL6, BCL7A, BCL9, BCLAF1, BCOR, BCR, BIRC2, BIRC3, BIRC5, BLM, BLNK, BMPR1A, BRAF, BRCA1, BRCA2, BRD1, BRD3, BRD4, BRIP1, BTG1, BTK, BUB1B, CACNA1D, CADM1, CALR, CAMTA1, CANT1, CAPRIN1, CARD11, CARM1, CARS1, CASP10, CASP8, CAST, KNL1

Column: 12885_2020_6709_MOESM1_ESM.docx-0-CBFA2T3
Genes (39): CBFB, CBL, CBLB, CBLC, CCAR1, CCDC28A, CCDC6, CCM2, CCNB1IP1, CCND1, CCND2, CCND3, CCNE1, CDH1, CDH11, CDH13, CDH2, CDH20, CDH5, CDK12, CDK2, CDK4, CDK5RAP2, CDK6, CDK8, CDKN1A, CDKN1B, CDKN1C, CDKN2A, CDKN2B, CDKN2C, CDX2, CEBPA, CEBPD, CEP89, CFH, CHCHD7, CHD4, CHD8

Column: 12885_2020_6709_MOESM1_ESM.docx-0-CHEK1
Genes (39): CHEK2, CHFR, CHIC2, CHN1, CIC, CIITA, CKS1B, CLCA2, CLIP1, CLP1, CLTC, CLTCL1, CMC4, CMPK1, CNBP, CNOT3, CNTRL, COG5, COL18A1, COL1A1, COL1A2, COL2A1, COL6A3, COX6C, CRBN, CREB1, CREB3L1, CREB3L2, CREBBP, CRKL, CRLF2, CRTC1, CRTC3, CSDE1, CSF1, CSF1R, CSF3R, CSMD3, CTCF

Column: 12885_2020_6709_MOESM1_ESM.docx-0-CTNNA1
Genes (39): ACKR3, CTNNB1, CTNND1, CTTN, CUL1, CUX1, CXCR4, CXCR5, CYLD, CYP1A1, CYP1B1, CYP2C19, CYP2C8, CYP2D6, CYP2E1, DAB2IP, DACH1, DAPK1, DAXX, DAZAP1, DCLK2, DCTN1, DDB2, DDIT3, DDR2, DDX10, DDX5, DDX6, DEK, DEXI, DFFA, DGKB, DHX9, DICER1, DLG5, DLX6, DMD, DNM1, DNM2

Column: 12885_2020_6709_MOESM1_ESM.docx-0-DNMT3A
Genes (39): DOCK2, DPYD, DST, DUX4, E2F1, EBF1, ECT2L, EED, EEF1A1, EEFSEC, EGF, EGFR, EIF3E, EIF4A2, ELF3, ELF4, ELK4, ELL, ELMO1, ELN, EMG1, EML1, EML4, EP300, EP400, EPC1, EPCAM, EPHA3, EPHA7, EPHB1, EPHB4, EPHB6, EPOR, EPS15, ERBB2, ERBB3, ERBB4, ERC1, ERCC1

Column: 12885_2020_6709_MOESM1_ESM.docx-0-ERCC2
Genes (39): ABRAXAS1, AMER1, ERCC3, ERCC4, ERCC5, ERG, ESR1, ESRP1, ETS1, ETS2, ETV1, ETV4, ETV5, ETV6, EWSR1, EXO1, EXT1, EXT2, EZH2, FANCA, FANCC, FANCD2, FANCE, FANCG, FANCM, FAS, FAT1, FAT2, FAT3, FAT4, FBN2, FBXO11, FBXW7, FCGR2B, FCGR3A, FCRL4, FDFT1, NUTM2A, TENT5C

Column: 12885_2020_6709_MOESM1_ESM.docx-1-FES
Genes (38): CEP43, FEV, FGF9, FGFR1, FGFR2, FGFR3, FGFR4, FHIT, FIP1L1, FLCN, FLI1, FLT3, FLT4, FN1, FNBP1, FOS, FOXA1, FOXA2, FOXO1, FOXO3, FOXO4, FOXP1, FOXP4, FSTL3, FUBP1, FUS, FZD6, FZR1, G6PD, GAB1, GAPDH, GART, GAS7, GATA1, GATA2, GATA3, GATA5, GDNF

Column: 12885_2020_6709_MOESM1_ESM.docx-1-GFI1
Genes (39): ADGRA2, GIT2, GLT6D1, GMPS, GNA11, GNAI1, GNAQ, GNAS, GOLGA4, GOLGA5, GOPC, GOT1, GOT2, GPC3, GPHN, GPS2, GRM8, GSK3B, GSTM1, GSTT1, GTF2H1, GUCY1A2, H3-3A, H3-3B, H3-5, H3C2, H4C9, HAS2, HCAR1, HDAC1, HERPUD1, HEY1, HHEX, HIC1, HIF1A, HIP1, HMGA1, HMGA2, HMGB3

Column: 12885_2020_6709_MOESM1_ESM.docx-1-HMGXB4
Genes (39): CXCL8, HNF1A, HNRNPA2B1, HOXA11, HOXA13, HOXA9, HOXB13, HOXC11, HOXC13, HOXD11, HOXD13, HPRT1, HRAS, HSP90AA1, HSP90AB1, HSPA8, HUWE1, ICAM1, IDH1, IDH2, IFNG, IGF1R, IGF2, IGF2R, IKBKB, IKZF1, IL10RB, IL2, IL21R, IL27, IL3, IL4, IL6, IL6ST, IL7R, IRF4, IRS2, ITGA10, ITGA6

Column: 12885_2020_6709_MOESM1_ESM.docx-1-ITGA9
Genes (39): BLTP1, CEP170B, CIP2A, ITGB2, ITGB3, ITK, JAK1, JAK2, JAK3, JARID2, JAZF1, JUN, KALRN, KAT6A, KAT6B, KDM5A, KDM5C, KDM6A, KDSR, KEAP1, KIAA1217, KIAA1549, KIF1B, KIF5B, KIFC3, KIT, KLF4, KLF6, KLHDC8B, KLK2, KRAS, KTN1, LAMA4, LAMP1, LASP1, LAT, LATS2, LEF1, SHTN1

Column: 12885_2020_6709_MOESM1_ESM.docx-1-LEPR
Genes (39): ADGRL2, ADGRL3, LHFPL6, LIFR, LIG1, LMNA, LMO1, LMO2, LNP1, LPL, LPP, LRIG3, LRP1B, LRRFIP1, LRRK2, LSM14A, LZTR1, MACROD1, MAD2L1, MAGEA1, MAGI1, MALT1, MAML1, MAML2, MAP2K1, MAP2K2, MAP2K4, MAP3K1, MAP3K3, MAP3K4, MAP3K7, MAPK1, MAPK8, MAPK8IP1, MAPRE1, MARK1, MARK4, MAST2, MATK

Column: 12885_2020_6709_MOESM1_ESM.docx-1-MBD1
Genes (38): AFDN, KMT2A, KMT2C, MCL1, MDC1, MDM2, MDM4, MECOM, MED12, MED13, MED17, MEF2A, MEF2D, MEN1, MET, METTL14, MIPOL1, MITF, MLF1, MLH1, MLH3, MLLT1, MLLT10, MLLT11, MLLT3, MLLT6, MMP1, MMP2, MMP9, MN1, MNX1, MOB2, MPL, MRE11, MRPS10, MRTFA, MSH2, MSH6

Column: 12885_2020_6709_MOESM1_ESM.docx-1-MSI2
Genes (39): MSN, MST1, MTCP1, MTHFR, MTOR, MTR, MTRR, MTX1, MUC1, MUC16, MUTYH, MYB, MYC, MYCL, MYCN, MYD88, MYH11, MYH9, NAB2, NABP1, NARS1, NAT2, NAV2, NAV3, NBPF10, NCKIPSD, NCOA1, NCOA2, NCOA3, NCOA4, NCOR1, NCOR2, NCSTN, NDRG1, NEB, NEDD4L, NEFH, NF1, NF2

Column: 12885_2020_6709_MOESM1_ESM.docx-1-NFATC2
Genes (39): NFE2L2, NFIB, NFKB1, NFKB2, NKAIN2, NLRP1, NLRP2, NLRP3, NME1, NONO, NOP2, NOTCH1, NOTCH2, NOTCH4, NPM1, NQO1, NR1H2, NR4A2, NR4A3, NRAS, NRG1, NSD1, NT5C2, NTRK1, NTRK3, NUMA1, NUP214, NUP93, NUP98, OLIG2, P2RY8, PABPC1, PAFAH1B2, PAK3, PALB2, PARP1, PATZ1, PAX3, PRKN

Column: 12885_2020_6709_MOESM1_ESM.docx-2-PAX5
Genes (39): PAX7, PAX8, PBRM1, PBX1, PCBP1, PCM1, PCSK7, PDCD10, PDCD1LG2, PDE4DIP, PDGFRA, PDGFRB, PER1, PEX5, PGAP3, PHF1, PHF6, PICALM, PIK3C2B, PIK3CA, PIK3CB, PIK3CD, PIK3CG, PIK3R1, PIK3R2, PIP5K1A, PKHD1, PKLR, PLAG1, PLCE1, PLCG1, PLEC, PLEKHG5, PML, PMS1, PMS2, POT1, POTEF, POU2AF1

Column: 12885_2020_6709_MOESM1_ESM.docx-2-POU5F1
Genes (38): POU6F2, PPFIBP1, PPM1D, PPP2R1A, PPP2R2A, PRDM1, PRDM16, PREB, PRF1, PRKAA1, PRKAR1A, PRKCD, PRKDC, PRKG2, PRPF8, PRRX1, PRRX2, PSEN1, PSMA4, PTCH1, PTEN, PTGS2, PTPN1, PTPN11, PTPN2, PTPN3, PTPRB, PTPRC, PTPRD, PTPRK, PTPRT, RAD21, RAD50, RAD51, RAD51B, RAD51C, RAD51D, RAD54B

Column: 12885_2020_6709_MOESM1_ESM.docx-2-RAD54L
Genes (39): RAF1, RALGDS, RANBP17, RANBP2, RANBP3, RAP1GDS1, RARA, RASA1, RASSF1, RB1, RBM15, RBM6, RBMX, RECQL4, RELA, RELN, RET, RMI2, RNASEL, RNF115, RNF2, RNF213, RNF43, ROS1, RPGR, RPL10, RPL22, RPL5, RPN1, RPS6KA2, RPTN, RRM1, RSPO2, RSPO3, RUNX1, RUNX1T1, SACM1L, SAMD9, SDC4

Column: 12885_2020_6709_MOESM1_ESM.docx-2-SDHA
Genes (38): SDHB, SDHC, SDHD, SEC31A, SENP6, SEPTIN11, SEPTIN5, SEPTIN6, SEPTIN7, SEPTIN9, SET, SETBP1, SETD2, SF3B1, SH2B3, SH2D1A, SH3GL1, SLC1A2, SLC34A2, SLC45A3, SLC52A3, SLC67A1, SLCO1B3, SMAD2, SMAD3, SMAD4, SMAD7, SMARCA4, SMARCB1, SMARCD1, SMARCE1, SMC1A, SMUG1, SNX2, SNX29, SOCS1, SOD2, SOX11

Column: 12885_2020_6709_MOESM1_ESM.docx-2-SOX17
Genes (39): SOX2, SPART, SPATA6, SPECC1, SPEN, SPOP, SPRTN, SPRY3, SQSTM1, SRGAP3, SRSF2, SRSF3, SS18L1, SSX1, SSX2, SSX4, STAG1, STAG2, STAT1, STAT3, STAT5B, STAT6, STIL, STK11, STK36, STK4, SUZ12, SYNE1, SYNPO2, TAF1, TAF15, TAF1L, TAL1, TAL2, TBL1XR1, TBX22, TBX3, TBXAS1, TCEA1

Column: 12885_2020_6709_MOESM1_ESM.docx-2-TCF12
Genes (39): TCF3, TCF7, TCF7L2, TCL1A, TERT, TET1, TET2, TFAP2B, TFDP1, TFE3, TFEB, TFG, TFPT, TFRC, TGFBR1, TGFBR2, TGIF1, TGM6, TGM7, THBS1, THRAP3, TIAM1, TIMP1, TIMP3, TIMP4, TLR4, TLX1, TLX3, TMPRSS2, TNFAIP3, TNFRSF10C, TNFRSF14, TNFRSF17, TNFRSF19, TNFRSF8, TNK1, TNK2, TOM1, TOP1

Column: 12885_2020_6709_MOESM1_ESM.docx-2-TOP2A
Genes (39): NSD2, NSD3, TOP3A, TP53, TP53BP1, TP63, TP73, TPM3, TPM4, TPMT, TPR, TRAF7, TRIM24, TRIM27, TRIM33, TRIM7, TRIO, TRIP11, TRRAP, TSC1, TSC2, TSG101, TSHR, TTL, TUBA1A, TXNIP, U2AF1, UBR5, UGT1A1, USP42, USP6, USP9X, VEGFA, VTI1A, WAS, WDR48, WIF1, WRN, WT1

Column: 12885_2020_6709_MOESM1_ESM.docx-2-WWOX
Genes (28): WWTR1, XPA, XPC, XPO1, XRCC1, XRCC2, XRCC3, XRCC4, YTHDF2, YWHAE, ZBTB16, ZBTB5, ZCCHC8, ZFHX3, ZFP36L1, ZFP36L2, ZFYVE19, ZMIZ1, ZMYM2, ZNF132, ZNF300, ZNF331, ZNF384, ZNF521, ZNF814, ZNF844, ZNF91, ZRSR2

Column: 12885_2020_6709_MOESM1_ESM.docx-4-GAPDH
Genes (11): BCL6, CCR7, CEACAM1, ETV5, GAPDH, HSH2D, KMT2D, POU2F2, TMPRSS3, TSPAN8, ZNF521

Column: 12885_2020_6709_MOESM1_ESM.docx-6-Gene
Genes (45): AHNAK2, BCL11B, BCOR, CCND3, CHD4, CHD8, CNOT3, CTCF, DUX4, EP300, EPOR, ERBB2, ERBB3, ERG, GATA3, GATA5, JAK1, JAK3, JARID2, KDM5A, KDM6A, KMT2C, LRP1B, MAP3K3, MDC1, NARS1, NBPF10, NCOR1, NCOR2, NF1, NSD1, NT5C2, PAX5, PER1, PIK3C2B, PIK3R1, PLEC, PRPF8, PTPN11, PTPRT, RECQL4, RUNX1T1, SYNE1, TBL1XR1, TRRAP
